Gene lists read by software from the paper's tables and supplementary files (Rummagene). Names were converted to human gene symbols, whatever the organism studied; row order is not kept.

Genes (1700): AARS1, AARS2, AATF, ABCC1, ABCD3, ABCE1, ABCF1, ABCF2, ABHD10, ACAA2, ACACA, ACAD11, ACADVL, ACAT1, ACAT2, ACBD3, ACIN1, ACLY, ACO1, ACO2, ACOT1, ACOT7, ACSL1, ACSL3, ACSL4, ACTC1, ACTG1, ACTL6A, ACTN1, ACTN4, ACTR1A, ACTR2, ACTR3, ADA, ADAR, ADGRE5, ADH5, ADSL, ADSS2, AFG3L2, AGL, AGO2, AGRN, AHCY, AHNAK, AHSA1, AIFM1, AIMP1, AIMP2, AK1, AK2, AK3, AK4, AK6, AKAP1, AKAP12, AKAP13, AKAP8, AKR1A1, AKR1B1, ALB, ALDH18A1, ALDH1B1, ALDH1L2, ALDH2, ALDH7A1, ALDH9A1, ALDOA, ALDOC, ALKBH5, ALYREF, ANK2, ANKRD17, ANP32A, ANP32B, ANP32E, ANXA1, ANXA11, ANXA2, ANXA4, ANXA5, ANXA6, ANXA7, AP1B1, AP1G1, AP2A1, AP2A2, AP2M1, AP3D1, AP3S1, APEH, APEX1, API5, APMAP, APOL2, APRT, AQR, ARCN1, ARF1, ARF4, ARFGEF2, ARHGAP17, ARHGDIA, ARHGEF1, ARHGEF2, ARL3, ARL6IP5, ARL8B, ARMC6, ARMC9, ARPC3, ARPC4, ARPC5, ASCC3, ASMTL, ASNS, ASS1, ATAD3A, ATG2B, ATG3, ATG9A, ATIC, ATL2, ATL3, ATP1A1, ATP1B3, ATP2A2, ATP5F1A, ATP5F1B, ATP5F1C, ATP5IF1, ATP5ME, ATP5MG, ATP5PO, ATP6V1A, ATP6V1B2, ATP6V1C1, ATP6V1E1, ATP6V1H, ATR, ATXN10, ATXN2L, B2M, B4GALT5, BAG2, BAG3, BAG6, BASP1, BCAP31, BCCIP, BCL2L1, BCLAF1, BCS1L, BID, BIRC6, BLMH, BLVRA, BLVRB, BMS1, BOP1, BRIX1, BSG, BTF3, BUB3, BYSL, BZW1, BZW2, C11orf58, C1QBP, CAB39, CACYBP, CAD, CALD1, CALR, CALU, CAMK2D, CAND1, CANX, CAP1, CAPN2, CAPNS1, CAPRIN1, CAPZA1, CAPZA2, CAPZB, CARM1, CARS1, CARS2, CAST, CAT, CAV1, CBR1, CBX3, CCAR1, CCAR2, CCDC124, CCDC33, CCDC47, CCDC86, CCT2, CCT3, CCT4, CCT5, CCT6A, CCT7, CCT8, CD276, CD44, CDC37, CDC42, CDC5L, CDC73, CDIPT, CDK1, CDK11B, CDK12, CDK13, CDK4, CDKN2A, CDV3, CEBPZ, CENPE, CEP170, CFL1, CFL2, CHD1, CHD2, CHD3, CHD4, CHMP1B, CHMP4B, CHTOP, CIAO2A, CISD2, CKAP4, CKAP5, CKB, CLASP1, CLASP2, CLIC1, CLIC4, CLIP1, CLNS1A, CLPP, CLPTM1, CLTA, CLTB, CLTC, CLUH, CMPK1, CMYA5, CNDP2, CNN3, CNOT1, CNOT12, CNP, CNPY2, CNTNAP1, COL4A2, COLGALT1, COPA, COPB1, COPB2, COPG1, COPG2, COPS2, COPS3, COPS4, COPS5, COPS6, COPS7A, COPS8, CORO1C, COTL1, COX5A, COX5B, COXFA4L2, CPNE1, CPNE3, CPSF1, CPSF2, CPSF3, CPSF6, CPSF7, CRABP2, CREBBP, CRK, CRNKL1, CRTAP, CRYAB, CRYZ, CS, CSDE1, CSE1L, CSK, CSNK2A1, CSNK2A2, CSNK2B, CSTB, CSTF2, CSTF3, CTBP1, CTH, CTNNA1, CTNNB1, CTNNBL1, CTNND1, CTPS1, CTSD, CTTN, CUL1, CUL2, CUL3, CUL4B, CWC22, CYB5B, CYB5R3, CYC1, CYCS, CYFIP1, CYP51A1, DAD1, DARS1, DARS2, DAZAP1, DBI, DBN1, DCAF1, DCPH1, DCPS, DCTN2, DCTPP1, DCUN1D5, DCXR, DDAH1, DDB1, DDI2, DDOST, DDRGK1, DDT, DDX1, DDX10, DDX17, DDX18, DDX19A, DDX20, DDX21, DDX23, DDX24, DDX27, DDX39A, DDX39B, DDX3X, DDX3Y, DDX42, DDX46, DDX47, DDX5, DDX54, DDX56, DDX6, DDX60, DECR1, DENR, DHCR7, DHRS4, DHRS7, DHX15, DHX16, DHX29, DHX30, DHX36, DHX38, DHX9, DIABLO, DIAPH1, DIAPH2, DICER1, DIDO1, DIMT1, DKC1, DLAT, DLD, DLST, DMD, DNAJA1, DNAJA2, DNAJA4, DNAJB11, DNAJC13, DNAJC2, DNAJC7, DNAJC8, DNM1L, DNM2, DNMT1, DNPEP, DNTTIP2, DOCK7, DPH2, DPP3, DPYSL2, DPYSL3, DRG1, DST, DUT, DYNC1H1, DYNC1I2, DYNC1LI1, DYNC1LI2, DYNC2H1, DYNLL1, EBNA1BP2, ECH1, ECHS1, ECI1, ECPAS, EDC4, EEA1, EEF1A1, EEF1B2, EEF1D, EEF1E1, EEF1G, EEF2, EFHD2, EFL1, EFTUD2, EHD1, EHD4, EIF2A, EIF2AK2, EIF2B1, EIF2B3, EIF2B4, EIF2B5, EIF2S1, EIF2S2, EIF2S3, EIF3A, EIF3B, EIF3C, EIF3D, EIF3E, EIF3F, EIF3G, EIF3H, EIF3I, EIF3J, EIF3L, EIF3M, EIF4A1, EIF4A2, EIF4A3, EIF4B, EIF4E, EIF4G1, EIF4G2, EIF4G3, EIF4H, EIF5, EIF5A, EIF5B, EIF6, ELAC2, ELAVL1, ELOA, ELOB, EMC1, EMD, EMG1, ENAH, ENO1, ENO2, EPB41L2, EPB41L3, EPHX1, EPPK1, EPRS1, EPS15L1, ERAP1, ERGIC3, ERH, ERO1A, ERP29, ERP44, ESD, ESYT1, ETF1, ETFA, ETFB, EWSR1, EXOSC10, EXOSC4, EZR, FABP5, FAF1, FAF2, FAH, FAM120A, FAM50A, FARSA, FARSB, FASN, FBL, FDPS, FEN1, FH, FKBP1A, FKBP3, FKBP4, FLAD1, FLII, FLNA, FLNB, FLNC, FMR1, FOCAD, FTL, FTO, FTSJ3, FUBP1, FUBP3, FXR1, G3BP1, G3BP2, G6PD, GANAB, GAPDH, GAPVD1, GAR1, GARS1, GART, GBE1, GBF1, GBP1, GBP2, GDI1, GDI2, GEMIN4, GET3, GFM1, GFPT1, GFUS, GIGYF2, GLO1, GLRX3, GLS, GLUD1, GMFB, GMPS, GNA13, GNAS, GNB4, GNL2, GNL3, GNPDA1, GOLGA3, GOLGB1, GOLT1B, GORASP2, GOT1, GOT2, GPHN, GPI, GPS1, GRB2, GRHPR, GRPEL1, GRSF1, GRWD1, GSPT1, GSR, GSS, GSTO1, GSTP1, GTF2B, GTF2E2, GTF2I, GTF3C1, GTF3C4, GTPBP1, GTPBP4, GYS1, H1-10, H1-3, H1-4, H1-5, H2BC15, HACD3, HACL2, HADH, HADHA, HADHB, HARS1, HAT1, HCCS, HDAC2, HDDC2, HDGF, HDHD5, HDLBP, HEATR1, HEATR3, HEATR5A, HELZ2, HERC1, HEXA, HGH1, HGS, HINT1, HK1, HK2, HLA-A, HM13, HMBS, HMGB1, HNRNPA0, HNRNPA1, HNRNPA2B1, HNRNPA3, HNRNPAB, HNRNPC, HNRNPD, HNRNPDL, HNRNPF, HNRNPH1, HNRNPH2, HNRNPH3, HNRNPK, HNRNPL, HNRNPM, HNRNPR, HNRNPU, HNRNPUL1, HP1BP3, HPDL, HPRT1, HSD17B10, HSD17B12, HSD17B4, HSDL2, HSP90AA1, HSP90AB1, HSPA14, HSPA4, HSPA5, HSPA8, HSPA9, HSPB1, HSPD1, HSPE1, HSPH1, HTRA2, HTT, HUWE1, HYDIN, HYOU1, HYPK, IARS1, IARS2, ICAM1, IDE, IDH1, IDH2, IDH3A, IDH3B, IFI16, IFI44, IFIT1, IFIT3, IFRD2, IGF2BP2, IGF2BP3, IGF2R, IK, IKBIP, ILF2, ILF3, ILKAP, IMPDH1, IMPDH2, INF2, INTS3, INTS9, IPO4, IPO5, IPO7, IPO9, IQGAP1, IQGAP2, ISG15, ISOC1, ITGA2, ITGB1, ITPA, ITPR1, ITPR2, JPT2, JUP, KARS1, KCMF1, KDM3B, KHDRBS1, KHSRP, KIAA1549, KIDINS220, KIF2C, KIF5B, KPNA1, KPNA2, KPNA3, KPNA4, KPNA6, KPNB1, KRR1, KRT1, KRT10, KRT2, KRT9, KTI12, KTN1, LACTB2, LAMB1, LAMC1, LAMP1, LAMP2, LARP1, LARP4, LARS1, LARS2, LASP1, LDHA, LDHB, LETM1, LGALS1, LGALS3, LGALS3BP, LIMA1, LMAN1, LONP1, LONP2, LPCAT1, LRBA, LRPPRC, LRRC40, LRRC47, LRRC59, LRRFIP1, LSM12, LSM3, LSM8, LTA4H, LTN1, LUC7L, LUC7L2, LUC7L3, LYAR, LYPLA2, MACF1, MAGED2, MAGOH, MAK16, MAP1B, MAP2K1, MAP2K2, MAP4, MAP4K4, MAPK1, MAPRE1, MARCKS, MARCKSL1, MARS1, MAT2A, MAT2B, MATR3, MCM2, MCM3, MCM4, MCM5, MCM6, MCM7, MDH1, MDH2, MDN1, ME1, ME2, MED12, MEMO1, MGST1, MIA3, MICAL2, MIF, MLEC, MMS19, MOCS1, MOGS, MON2, MPHOSPH10, MPST, MRE11, MRI1, MRPL1, MRPL11, MRPL12, MRPL19, MRPL44, MRPL9, MRPS15, MRPS16, MRPS2, MRPS22, MRPS27, MRPS28, MRPS34, MRPS35, MRTO4, MSH2, MSH6, MSN, MTAP, MTDH, MTHFD1, MTHFD1L, MTOR, MTPN, MTREX, MVP, MX1, MYBBP1A, MYCBP2, MYDGF, MYG1, MYH10, MYH14, MYH9, MYL12A, MYL6, MYO1C, MYO9B, MYOF, MYT1L, NAA10, NAA15, NAA25, NACA, NADK2, NAE1, NAMPT, NANS, NAP1L1, NAP1L4, NAPA, NARS1, NASP, NAT10, NAXE, NBAS, NCAPD2, NCBP1, NCLN, NCSTN, NDUFAF2, NDUFS1, NDUFV2, NEDD8, NELFB, NF1, NHERF1, NHP2, NIBAN1, NIBAN2, NIFK, NIT2, NKRF, NLE1, NLN, NME1, NME2, NME8, NMT1, NNMT, NOB1, NOC2L, NOC3L, NOC4L, NOL6, NOLC1, NONO, NOP10, NOP16, NOP2, NOP56, NOP58, NOP9, NPAT, NPC1, NPEPPS, NPM1, NRDC, NRXN3, NSDHL, NSF, NSFL1C, NSUN2, NT5C2, NTMT1, NUBP2, NUCB1, NUCB2, NUCKS1, NUCLEOLIN, NUDC, NUDT19, NUDT21, NUDT5, NUMA1, NUP153, NUP155, NUP160, NUP188, NUP205, NUP214, NUP93, OASL, OGA, OGDH, OGFOD1, OGFR, OLA1, OSBP, OSBPL8, OSBPL9, OSGEP, OTUB1, OXCT1, OXSR1, P3H1, P4HA1, P4HB, PA2G4, PABPC1, PABPC4, PABPN1, PAFAH1B2, PAFAH1B3, PAICS, PAK2, PALM2AKAP2, PARK7, PARP1, PATL1, PBDC1, PCBP1, PCBP2, PCF11, PCK2, PCM1, PCNA, PCNP, PCYT1A, PDAP1, PDCD10, PDCD11, PDCD5, PDCD6IP, PDE12, PDHA1, PDHB, PDHX, PDIA3, PDIA4, PDIA6, PDLIM5, PDLIM7, PDS5A, PDXDC1, PDXK, PEA15, PEBP1, PEF1, PELP1, PEPD, PES1, PFAS, PFDN1, PFDN2, PFDN5, PFKL, PFKM, PFKP, PFN1, PFN2, PGAM1, PGAM5, PGD, PGK1, PGK2, PGLS, PGM1, PGM2L1, PGP, PGRMC1, PGRMC2, PHB2, PHGDH, PI4KA, PICALM, PITRM1, PKM, PLA2G4A, PLAA, PLCG1, PLCH1, PLEC, PLIN3, PLOD1, PLOD2, PLS1, PLS3, PML, PMM2, PMPCA, PMPCB, PNN, PNO1, PNP, PNPLA6, PNPT1, POLD1, POLR1A, POLR2A, POLR2B, POLR2E, POP1, POR, PPA1, PPAN, PPAT, PPIA, PPIB, PPID, PPIF, PPIG, PPIH, PPM1G, PPME1, PPP1CA, PPP1CB, PPP1R10, PPP1R12A, PPP1R7, PPP2CA, PPP2R1A, PPP2R2A, PPP3CA, PPP4R1, PPP4R3A, PPP5C, PPT1, PQBP1, PRDX1, PRDX2, PRDX3, PRDX4, PRDX6, PREP, PRKAG1, PRKAR1A, PRKAR2A, PRKCSH, PRKDC, PRMT1, PRMT5, PROCR, PRPF19, PRPF3, PRPF31, PRPF38B, PRPF4, PRPF40A, PRPF6, PRPF8, PRPS1, PRRC1, PRRC2A, PRRC2C, PSAT1, PSMA1, PSMA2, PSMA3, PSMA4, PSMA5, PSMA6, PSMA7, PSMB1, PSMB2, PSMB4, PSMB5, PSMB6, PSMB7, PSMB9, PSMC1, PSMC2, PSMC3, PSMC4, PSMC5, PSMD1, PSMD11, PSMD12, PSMD13, PSMD14, PSMD2, PSMD3, PSMD4, PSMD5, PSMD6, PSMD7, PSMD8, PSMD9, PSME1, PSME3, PSME4, PSMG1, PSPC1, PSPH, PTBP1, PTBP2, PTCD3, PTGES3, PTMS, PTPN1, PTPN11, PTPN13, PTPN23, PTRH2, PUF60, PUM3, PURA, PUS1, PUS7, PYGB, PYGL, QARS1, QNG1, QTRT1, RAB10, RAB11A, RAB14, RAB1A, RAB1B, RAB21, RAB2A, RAB3GAP2, RAB5C, RAB6A, RAB7A, RABL6, RACK1, RAD23B, RAD50, RAE1, RAN, RANBP1, RANBP2, RANGAP1, RAP1B, RAP1GDS1, RARS1, RBBP6, RBBP7, RBM10, RBM12, RBM12B, RBM14, RBM17, RBM19, RBM25, RBM28, RBM39, RBM4, RBM42, RBM8A, RBMX, RCC2, RCN1, RDH11, RDH13, RDX, REEP5, REEP6, RETSAT, REXO2, RHOA, RIC8A, RINT1, RIOX1, RIOX2, RNF123, RNF213, RNH1, RNMT, RNPS1, RO60, ROCK2, RPAP1, RPAP3, RPF2, RPL10, RPL10A, RPL12, RPL13, RPL13A, RPL14, RPL15, RPL17, RPL18, RPL18A, RPL19, RPL21, RPL23, RPL23A, RPL24, RPL26, RPL27, RPL27A, RPL28, RPL3, RPL30, RPL31, RPL32, RPL34, RPL35, RPL35A, RPL36, RPL36A, RPL36AL, RPL37, RPL37A, RPL38, RPL4, RPL5, RPL6, RPL7, RPL7A, RPL7L1, RPL8, RPL9, RPLP0, RPLP1, RPLP2, RPN1, RPN2, RPRD1B, RPS10, RPS11, RPS12, RPS13, RPS14, RPS15, RPS15A, RPS16, RPS17, RPS18, RPS19, RPS2, RPS20, RPS21, RPS23, RPS24, RPS25, RPS26, RPS27, RPS27A, RPS28, RPS3, RPS3A, RPS4X, RPS4Y1, RPS5, RPS6, RPS7, RPS8, RPS9, RPSA, RPUSD2, RRBP1, RRP1, RRP12, RRP1B, RRP9, RRS1, RSL1D1, RSU1, RTCA, RTCB, RTN4, RTRAF, RUVBL1, RUVBL2, S100A11, S100A6, SAAL1, SAE1, SAFB, SAFB2, SAMHD1, SAR1A, SARM1, SARNP, SARS1, SARS2, SART3, SBDS, SBNO1, SCAF4, SCAF8, SCAMP3, SCARB1, SCARB2, SCCPDH, SCFD1, SCLY, SCO1, SCP2, SCRIB, SCRN1, SCYL1, SDAD1, SDHA, SDHB, SEC11A, SEC16A, SEC22B, SEC23A, SEC23B, SEC23IP, SEC24A, SEC24B, SEC24C, SEC31A, SEC61A1, SEC63, SEPTIN2, SEPTIN7, SERBP1, SERPINH1, SET, SF1, SF3A1, SF3A2, SF3A3, SF3B1, SF3B2, SF3B3, SFPQ, SFXN1, SGTA, SH3GL1, SH3GLB1, SHMT2, SHROOM3, SKIC3, SKP1, SLC1A3, SLC1A5, SLC25A22, SLC25A3, SLC25A5, SLC25A6, SLC2A1, SLC3A2, SLC4A7, SLC7A5, SLIRP, SLK, SMARCA4, SMARCAD1, SMC2, SMC3, SMC4, SMCHD1, SMG1, SMNDC1, SMS, SNAP23, SND1, SNRNP200, SNRNP70, SNRPA, SNRPA1, SNRPB, SNRPB2, SNRPD1, SNRPD2, SNRPD3, SNRPE, SNRPF, SNRPG, SNTB2, SNU13, SNW1, SNX2, SNX4, SNX6, SOD1, SOD2, SON, SPAG9, SPCS3, SPR, SPTAN1, SPTBN1, SPTBN2, SQSTM1, SRI, SRM, SRP14, SRP19, SRP54, SRP68, SRP72, SRP9, SRPK1, SRPRA, SRPRB, SRRM1, SRRM2, SRRT, SRSF1, SRSF10, SRSF11, SRSF2, SRSF3, SRSF5, SRSF6, SRSF7, SRSF9, SSB, SSBP1, SSR1, SSR4, SSRP1, ST13, STAT1, STAT3, STAU1, STIP1, STK11IP, STK26, STMN1, STOM, STOML2, STRAP, STT3A, STX4, STX6, SUB1, SUCLA2, SUCLG1, SUCLG2, SUGT1, SUMO1, SUMO2, SUPT16H, SUPT5H, SUPT6H, SURF4, SYDE2, SYNCRIP, SYNM, TAF15, TAGLN2, TALDO1, TAMM41, TANC1, TARDBP, TARS1, TAT, TBCA, TBCB, TBCD, TBCE, TBL3, TCEA1, TCERG1, TCOF1, TCP1, TECR, TELO2, TEX10, TFRC, TGM4, THADA, THOC2, THRAP3, TIAL1, TIGAR, TIMCC, TIMM13, TIMM44, TIMM50, TIPRL, TJP1, TKT, TLN1, TLN2, TMCO1, TMED10, TMED2, TMED9, TMEM109, TMEM33, TMEM43, TMOD3, TMTC3, TMX1, TMX2, TMX3, TNPO1, TNPO2, TNPO3, TNRC18, TOMM34, TOMM70, TOP1, TOP2A, TOP2B, TOR1AIP1, TP53BP1, TP53RK, TPD52L2, TPI1, TPM1, TPM2, TPM3, TPM4, TPP2, TPR, TPT1, TRA2B, TRAP1, TRAPPC3, TRIM25, TRIM28, TRIM33, TRIO, TRIP10, TRIP11, TRIP12, TRIP13, TRIP6, TRMT1, TRMT10C, TRMT6, TRNT1, TSKS, TSLIG3A, TSLIG3B, TSN, TSNAX, TSR1, TTC27, TTC4, TTI1, TTLL12, TTN, TUBA1A, TUBA1B, TUBA1C, TUBA4A, TUBB, TUBB2A, TUBB3, TUBB4A, TUBB4B, TUBB6, TUFM, TXN, TXNDC12, TXNDC17, TXNDC5, TXNL1, TXNRD1, TYMP, U2AF2, U2SURP, UAP1, UBA1, UBA2, UBA6, UBAP2L, UBE2L3, UBE2M, UBE2N, UBE2O, UBE2V1, UBE2V2, UBE4A, UBE4B, UBQLN1, UBQLN2, UBR1, UBR4, UBR5, UBXN1, UCHL1, UCHL3, UFL1, UGDH, UGGT1, UGP2, UMPS, UNC45A, UPF1, UPF2, UPF3B, UQCRC1, UQCRC2, URB1, UROD, USH2A, USO1, USP10, USP14, USP15, USP24, USP49, USP5, USP7, USP9X, UTP14A, UTP20, UTP25, VAC14, VAPA, VAPB, VARS1, VASP, VAT1, VBP1, VCL, VCP, VDAC1, VDAC2, VIM, VIRMA, VPS13A, VPS13C, VPS13D, VPS29, VPS35, VPS45, VPS4A, VWA8, WARS1, WBP11, WDR1, WDR11, WDR12, WDR18, WDR3, WDR36, WDR43, WDR75, WDR77, WNK1, XPNPEP1, XPO1, XPO5, XPO6, XPO7, XPOT, XRCC5, XRCC6, XRN2, YARS1, YARS2, YBX1, YBX3, YLPM1, YTHDC1, YTHDF2, YWHAB, YWHAE, YWHAG, YWHAH, YWHAQ, YWHAZ, ZC3H11A, ZC3H13, ZC3H15, ZC3H4, ZC3HAV1, ZFC3H1, ZFYVE16, ZNF326, ZNF622, ZNF638, ZPR1
Column: 41598_2024_84493_MOESM21_ESM.xlsx-Molecules-Symbol

Genes (304): A2M, AAMDC, ABCB7, ACLY, ADGRG3, AGTRAP, AIMP2, AK4, AKT1, ALKBH3, ANTXR2, APLN, APOC3, AR, ARID1A, ATF3, ATF4, ATF6, ATG5, ATP2A1, AURKA, AZGP1, BACH1, BARX2, BLACAT1, BRCA1, BRD2, CA9, CACNA1C, CAMKK2, CCAR2, CCL5, CCN3, CCND1, CCNK, CD24, CD3E, CD44, CDK5RAP3, CDKN2A, CDKN2B, CEBPA, CEMIP, CENPN, CHEK2, CLDN2, CLOCK, CLPB, CNR1, COPS5, COXFA4, CST5, CTSB, CTSD, CUEDC2, CUL4B, CXCL12, CYB561A3, CYP2E1, CYP4V2, DDX21, DDX3X, DDX5, DLX2, DOHH, DOT1L, DPH5, DPYSL2, DRAP1, DSG2, DYRK1A, E2F1, E2F4, EGF, EGFR, EGR2, EIF2AK2, EIF2AK4, EIF4G1, ELAVL1, EP300, EPAS1, ERBB2, ERG, ESRRA, ESRRG, FANCD2, FBXW7, FDX2, FDXR, FGF7, FH, FICD, FLCN, FOXA1, FOXC1, FOXM1, FUS, G3BP2, GABARAP, GABARAPL1, GABARAPL2, GFAP, GFI1B, GLUL, GNA12, HAVCR1, HAX1, HCAR1, HDAC11, HDAC3, HDAC4, HELLS, HEMK2, HFE, HGF, HIF1A, HIF1AN, HK2, HNRNPA1, HSF1, HSP90B1, HSPA5, HSPD1, IBTK, IDO1, IFNG, IFT88, IGF1R, IKBKE, IL15, IL1RN, ILF3, INSL5, IRF2, ITGA6, ITPR2, KAT2B, KDM4B, KDM5B, KDM8, KHDRBS1, KIF3A, KIT, KLF11, KLF4, KRT19, LAMP2, LARP1, LASP1, LEP, LILRB2, LIMS1, LMNB1, LONP1, LRP6, MAP2K2, MAP3K12, MAPK1, MAPK9, MASTL, MAX, MCC, MDM4, METTL3, MFN1, MIEF2, MMP12, MMP9, MTOR, MUC1, MXI1, MYC, MYCBP, MYCN, MYO1B, NAALADL2, NEK2, NFE2L2, NME1, NONO, NOX4, NPC1, NQO1, NR1D1, NRF1, NSD2, NUCLEOLIN, NUP107, NUP133, OGA, OGT, OVOL2, PALMD, PARG, PAX5, PAX6, PDK1, PFDN2, PFDN5, PFDN6, PGR, PHIP, PKM, PLA2R1, PLAUR, PLSCR1, PNN, PPARGC1A, PPP1R1B, PRAME, PRKCI, PRR11, PSMD10, PSME3, PTBP1, PTGES, PTGS2, PTP4A3, PTPN6, PTPRR, PUM3, PYCR1, RAB1B, RAB7B, RAC2, RAPGEF1, RARB, RBBP5, RBM5, RC3H1, RILP, RIPK2, RNASEH2B, RYR1, S100A2, SAFB, SAFB2, SALL4, SATB1, SCAP, SENP2, SERPINB7, SF3B1, SFPQ, SHBG, SHC1, SIRT7, SIX2, SKP2, SLC12A6, SLC2A3, SLC6A4, SNRK, SP1, SP2, SP3, SP4, SRC, SREBF1, SREBF2, SRF, ST6GALNAC1, STOX1, STX18, SUZ12, SYVN1, TCF4, TFE3, TFEB, TGFBR2, THBS2, THEM6, TIA1, TIGAR, TNFRSF1B, TNFRSF9, TOP1MT, TP53, TP53RK, TRAP1, TREX1, TRIB3, TRIM2, TXNIP, UBA1, UBA5, UFC1, UFL1, UQCC3, USF1, USP7, USP8, VBP1, VHL, WNT11, WT1, YAP1, YARS2, ZBED1, ZBED6, ZBTB7A, ZNF148, ZYX
Column: 41598_2024_84493_MOESM22_ESM.xlsx-Upstream_analysis-Upstream_Regulator

Genes (1633): AARS1, AARS2, ABCC1, ABCD3, ABCE1, ABCF1, ABCF2, ACAA2, ACACA, ACADVL, ACAT1, ACIN1, ACLY, ACO1, ACO2, ACOT1, ACOT7, ACSL1, ACSL3, ACSL4, ACTC1, ACTG1, ACTN1, ACTN4, ACTR2, ACTR3, ADAR, ADGRE5, ADH5, ADSL, ADSS2, AFG2B, AFG3L2, AGL, AGO2, AGPS, AGRN, AHCY, AHNAK, AHSA1, AIFM1, AIMP1, AIMP2, AK1, AK2, AK4, AKAP12, AKAP13, AKAP8, AKAP9, AKR1A1, AKR1B1, ALB, ALDH18A1, ALDH1B1, ALDH2, ALDH3A2, ALDH7A1, ALDH9A1, ALDOA, ALDOC, ALKBH5, ALYREF, ANK2, ANK3, ANKRD17, ANP32A, ANP32B, ANP32E, ANXA1, ANXA2, ANXA4, ANXA5, ANXA6, ANXA7, AP1B1, AP1G1, AP2A1, AP2A2, AP2M1, AP3D1, AP3S1, APEH, APEX1, API5, APMAP, APOL2, APRT, AQR, ARCN1, ARF1, ARF4, ARFGEF2, ARHGDIA, ARHGEF1, ARHGEF17, ARHGEF2, ARL3, ARL6IP5, ARMC6, ARMC9, ARPC3, ARPC4, ARPC5, ASCC3, ASMTL, ASNS, ASS1, ATAD3A, ATG2A, ATG2B, ATG9A, ATIC, ATL3, ATP1A1, ATP1B3, ATP2A2, ATP4A, ATP5F1A, ATP5F1B, ATP5F1C, ATP5F1D, ATP5IF1, ATP5ME, ATP5MG, ATP5PD, ATP5PO, ATP6V1A, ATP6V1B2, ATP6V1C1, ATP6V1E1, ATR, ATXN10, ATXN2L, B2M, BAG2, BAG3, BAG6, BASP1, BCAP31, BCCIP, BCKDK, BCL2L1, BCLAF1, BCS1L, BIRC6, BLMH, BLVRA, BLVRB, BMS1, BOP1, BPNT1, BRD4, BRIX1, BSG, BTF3, BUB3, BYSL, BZW1, BZW2, C11orf58, C1QBP, C3, CAB39, CACYBP, CAD, CALD1, CALR, CALU, CAMK2D, CAND1, CANX, CAP1, CAPN2, CAPNS1, CAPRIN1, CAPZA1, CAPZA2, CAPZB, CARM1, CARS1, CARS2, CAST, CAT, CBR1, CBX3, CCAR1, CCAR2, CCDC124, CCDC86, CCT2, CCT3, CCT4, CCT5, CCT6A, CCT7, CCT8, CD276, CD44, CDC37, CDC42, CDC5L, CDC73, CDIPT, CDK11B, CDK12, CDK13, CDK4, CDKN2A, CDV3, CEBPZ, CENPE, CFL1, CFL2, CHD1, CHD2, CHD3, CHD4, CHMP4B, CHTOP, CIAO2A, CIAPIN1, CISD2, CIT, CKAP4, CKAP5, CKB, CLASP1, CLASP2, CLIC1, CLIC4, CLINT1, CLIP1, CLNS1A, CLPP, CLPTM1, CLTA, CLTB, CLTC, CLUH, CMPK1, CNN3, CNOT1, CNOT12, CNP, CNPY2, CNST, COLGALT1, COPA, COPB1, COPB2, COPG1, COPG2, COPS2, COPS4, COPS5, COPS6, COPS7A, COPS8, CORO1C, COTL1, COX5A, COX5B, CPNE1, CPNE3, CPSF1, CPSF2, CPSF3, CPSF6, CPSF7, CREBBP, CRNKL1, CRTAP, CRYAB, CRYZ, CS, CSDE1, CSE1L, CSK, CSNK2A1, CSNK2A2, CSNK2B, CSTB, CSTF2, CSTF3, CTBP1, CTH, CTNNA1, CTNNB1, CTNNBL1, CTNND1, CTPS1, CTSD, CTTN, CUL1, CUL2, CUL3, CUL4B, CWC15, CWC22, CYB5R3, CYC1, CYCS, CYFIP1, DAD1, DARS1, DARS2, DAZAP1, DBI, DBN1, DCAF1, DCPS, DCTN2, DCTPP1, DCUN1D5, DDB1, DDI2, DDOST, DDRGK1, DDT, DDX1, DDX10, DDX17, DDX18, DDX19A, DDX20, DDX21, DDX23, DDX24, DDX27, DDX31, DDX39A, DDX39B, DDX3X, DDX3Y, DDX42, DDX46, DDX47, DDX5, DDX51, DDX52, DDX54, DDX56, DDX6, DECR1, DHRS4, DHRS7, DHX15, DHX16, DHX29, DHX30, DHX36, DHX38, DHX9, DIAPH1, DICER1, DIDO1, DIMT1, DKC1, DLAT, DLD, DLST, DNAJA1, DNAJA2, DNAJA4, DNAJC13, DNAJC7, DNAJC8, DNM1L, DNM2, DNMBP, DNMT1, DNPEP, DNTTIP2, DOCK7, DPH2, DPP3, DPYSL2, DPYSL3, DRG1, DST, DUSP3, DUT, DYNC1H1, DYNC1I2, DYNC1LI1, DYNC1LI2, DYNC2H1, DYNLL1, DYNLRB1, EBNA1BP2, ECH1, ECHS1, ECI1, ECPAS, EDC4, EEA1, EEF1A1, EEF1B2, EEF1D, EEF1E1, EEF1G, EEF2, EFCAB5, EFHD2, EFTUD2, EHD1, EHD4, EIF2A, EIF2AK2, EIF2AK4, EIF2B1, EIF2B4, EIF2B5, EIF2S1, EIF2S2, EIF2S3, EIF3A, EIF3B, EIF3C, EIF3D, EIF3E, EIF3F, EIF3G, EIF3H, EIF3I, EIF3J, EIF3K, EIF3L, EIF3M, EIF4A1, EIF4A2, EIF4A3, EIF4B, EIF4E, EIF4G1, EIF4G2, EIF4G3, EIF4H, EIF5, EIF5A, EIF5B, EIF6, ELAC2, ELAVL1, ELOB, ELOC, EMC1, EMD, EMG1, ENAH, ENO1, EPB41L2, EPB41L3, EPHX1, EPPK1, EPRS1, EPS15, EPS15L1, ERAP1, ERH, ERO1A, ERP29, ERP44, ESD, ESYT1, ETF1, ETFA, ETFB, EWSR1, EXOSC10, EXOSC4, EZR, FABP5, FAF1, FAH, FAM120A, FAM50A, FARSA, FARSB, FASN, FBL, FBN1, FDPS, FEN1, FH, FKBP10, FKBP1A, FKBP3, FKBP4, FLAD1, FLII, FLNA, FLNB, FLNC, FMR1, FOCAD, FTL, FTO, FTSJ3, FUBP1, FUBP3, FXR1, G3BP1, G3BP2, G6PD, GALK1, GANAB, GAPDH, GAPVD1, GAR1, GARS1, GART, GBE1, GBF1, GBP1, GBP2, GDI2, GEMIN4, GET3, GFM1, GFPT1, GIGYF2, GLMN, GLO1, GLRX3, GLS, GLUD1, GMFB, GMPS, GNA13, GNAS, GNB4, GNL2, GNL3, GNPDA1, GOLGA3, GOLGB1, GOLT1B, GORASP2, GOT1, GOT2, GPD2, GPHN, GPI, GPS1, GRPEL1, GRSF1, GRWD1, GSPT1, GSR, GSS, GSTO1, GSTP1, GTF2B, GTF2E2, GTF2I, GTF3C1, GTF3C4, GTPBP4, GUF1, GYS1, H1-10, H1-3, H1-4, H1-5, H2AZ1, H2BC15, HACD3, HACL2, HADH, HADHA, HADHB, HARS1, HAT1, HCFC1, HDGF, HDHD5, HDLBP, HEATR1, HEATR3, HEATR5A, HELZ2, HERC1, HEXA, HGH1, HGS, HIBADH, HINT1, HK1, HK2, HLA-A, HM13, HMBS, HMGB1, HNRNPA0, HNRNPA1, HNRNPA2B1, HNRNPA3, HNRNPAB, HNRNPC, HNRNPD, HNRNPDL, HNRNPF, HNRNPH1, HNRNPH2, HNRNPH3, HNRNPK, HNRNPL, HNRNPM, HNRNPR, HNRNPU, HNRNPUL1, HNRNPUL2, HP1BP3, HPDL, HPRT1, HSD17B10, HSD17B12, HSD17B4, HSDL2, HSP90AA1, HSP90AB1, HSPA14, HSPA4, HSPA5, HSPA8, HSPA9, HSPB1, HSPD1, HSPE1, HSPH1, HTATIP2, HTRA2, HTT, HUWE1, HYDIN, HYOU1, HYPK, IARS1, IARS2, IDE, IDH1, IDH2, IDH3A, IDH3B, IFRD2, IGF2BP2, IGF2BP3, IGF2R, IK, IKBIP, ILF2, ILF3, ILKAP, IMPDH1, IMPDH2, INF2, INTS3, IPO4, IPO5, IPO7, IPO9, IQGAP1, IQGAP2, ISG15, ISOC1, ITGA1, ITGA2, ITGB1, ITPA, ITPR1, ITPR2, JPT1, KARS1, KAT2B, KCMF1, KDM3B, KEAP1, KHDRBS1, KHSRP, KIAA1549, KIDINS220, KIF5B, KPNA1, KPNA2, KPNA4, KPNA6, KPNB1, KRR1, KRT1, KRT10, KRT2, KRT9, KTN1, LAMB1, LAMC1, LAMP1, LAMP2, LARP1, LARP4, LARS1, LASP1, LDHA, LDHB, LETM1, LGALS1, LGALS3, LGALS3BP, LMAN1, LONP1, LPCAT1, LRBA, LRPPRC, LRRC40, LRRC47, LRRC59, LSG1, LSM1, LSM3, LSM8, LTA4H, LTN1, LUC7L, LUC7L2, LUC7L3, LYAR, MACF1, MAGED2, MAGOH, MAK16, MAP1B, MAP2K1, MAP2K2, MAP4, MAP4K4, MAPK1, MAPRE1, MARCKS, MARCKSL1, MARS1, MAT2A, MAT2B, MATR3, MCM2, MCM3, MCM4, MCM5, MCM6, MCM7, MDH1, MDH2, MDN1, ME1, ME2, MED1, MED14, MED24, MEMO1, MGST1, MIA3, MIF, MLEC, MMS19, MOCS1, MOGS, MON2, MPHOSPH10, MPST, MRE11, MRPL1, MRPL12, MRPL19, MRPL28, MRPL44, MRPL9, MRPS16, MRPS2, MRPS27, MRPS34, MRPS35, MRTO4, MSH2, MSH6, MSN, MTAP, MTDH, MTHFD1, MTHFD1L, MTOR, MTPN, MTREX, MVP, MYBBP1A, MYCBP2, MYDGF, MYG1, MYH10, MYH14, MYH9, MYL12A, MYL6, MYO1C, MYO5A, MYO9B, MYOF, MYT1L, NAA10, NAA15, NAA25, NACA, NADK2, NAE1, NAMPT, NANS, NAP1L1, NAP1L4, NAPA, NARS1, NASP, NAT10, NAXE, NBAS, NCAPD2, NCBP1, NCLN, NCSTN, NDUFAF2, NDUFS1, NDUFS3, NDUFV2, NEDD8, NELFB, NFKB2, NHERF1, NHP2, NIBAN1, NIBAN2, NIFK, NIT2, NKRF, NLE1, NLN, NME1, NME2, NME8, NMT1, NNMT, NOB1, NOC2L, NOC3L, NOC4L, NOL6, NOLC1, NONO, NOP10, NOP16, NOP2, NOP56, NOP58, NOP9, NOSIP, NPC1, NPEPPS, NPM1, NRBP1, NRDC, NSDHL, NSF, NSFL1C, NSUN2, NT5DC1, NTMT1, NUCKS1, NUCLEOLIN, NUDC, NUDT19, NUDT21, NUDT5, NUMA1, NUP153, NUP155, NUP160, NUP188, NUP205, NUP214, NUP93, NXN, OASL, OGA, OGDH, OGFOD1, OGFR, OLA1, OSBP, OSBPL8, OSBPL9, OSGEP, OTUB1, OXCT1, OXSR1, P3H1, P4HA1, P4HB, PA2G4, PABPC1, PABPC4, PABPN1, PAFAH1B2, PAFAH1B3, PAICS, PAK2, PALM2AKAP2, PAPSS1, PARK7, PARP1, PATL1, PBDC1, PC, PCBP1, PCBP2, PCK2, PCM1, PCNA, PCNP, PDAP1, PDCD10, PDCD11, PDCD5, PDCD6, PDCD6IP, PDE12, PDHA1, PDHB, PDIA3, PDIA4, PDIA6, PDLIM7, PDS5A, PDXK, PEA15, PEBP1, PELP1, PEPD, PES1, PFAS, PFDN1, PFDN2, PFDN5, PFKL, PFKM, PFKP, PFN1, PFN2, PGAM1, PGD, PGK1, PGK2, PGLS, PGM1, PGM2, PGM2L1, PGP, PGRMC1, PGRMC2, PHAX, PHB2, PHGDH, PI4KA, PICALM, PIK3C2A, PITRM1, PKM, PLA2G4A, PLCG1, PLEC, PLIN3, PLOD1, PLOD2, PLOD3, PLS1, PLS3, PMPCA, PMPCB, PNN, PNO1, PNP, PNPLA6, PNPT1, POLD1, POLR1A, POLR2A, POLR2B, POLR2E, POLR3A, POP1, POR, PPA1, PPAN, PPAT, PPIA, PPIB, PPID, PPIF, PPM1G, PPME1, PPP1CA, PPP1CB, PPP1R10, PPP1R12A, PPP2CA, PPP2R1A, PPP2R2A, PPP4R1, PPP4R3A, PPP5C, PQBP1, PRDX1, PRDX2, PRDX3, PRDX4, PRDX6, PREP, PRKAG1, PRKAR1A, PRKAR2A, PRKCSH, PRKDC, PRMT1, PRMT5, PROCR, PRPF19, PRPF3, PRPF4, PRPF40A, PRPF6, PRPF8, PRPS1, PRRC1, PRRC2A, PRRC2C, PSAT1, PSMA1, PSMA2, PSMA3, PSMA4, PSMA5, PSMA6, PSMA7, PSMB1, PSMB2, PSMB4, PSMB5, PSMB6, PSMB7, PSMB9, PSMC1, PSMC2, PSMC3, PSMC4, PSMC5, PSMD1, PSMD10, PSMD11, PSMD12, PSMD13, PSMD14, PSMD2, PSMD3, PSMD4, PSMD5, PSMD6, PSMD7, PSMD8, PSME1, PSME3, PSME4, PSMG1, PSPC1, PSPH, PTBP1, PTBP2, PTCD3, PTDSS1, PTGES3, PTMS, PTPN13, PTPN23, PTRH2, PUF60, PUM3, PURA, PUS1, PUS7, PYCR3, PYGB, PYGL, QARS1, QTRT1, RAB10, RAB11A, RAB1A, RAB1B, RAB21, RAB3GAP2, RAB5C, RAB6A, RAB7A, RABL6, RACK1, RAD23B, RAD50, RAN, RANBP1, RANBP2, RANGAP1, RAP1B, RAP1GDS1, RARS1, RAVER1, RBBP6, RBBP7, RBM10, RBM12, RBM14, RBM19, RBM22, RBM25, RBM28, RBM39, RBM4, RBM42, RBM6, RBM8A, RBMX, RCC2, RCN1, RDH11, RDH13, RDX, REEP5, REEP6, RELCH, REXO2, RFT1, RHOA, RIDA, RINT1, RIOX1, RNF114, RNF123, RNF213, RNH1, RNMT, RNPEP, RNPS1, RO60, ROCK2, RPAP1, RPAP3, RPF2, RPL10, RPL10A, RPL12, RPL13, RPL13A, RPL14, RPL15, RPL17, RPL18, RPL18A, RPL19, RPL21, RPL23, RPL23A, RPL24, RPL26, RPL27, RPL27A, RPL28, RPL3, RPL30, RPL31, RPL32, RPL34, RPL35, RPL35A, RPL36, RPL36A, RPL36AL, RPL37, RPL37A, RPL38, RPL4, RPL5, RPL6, RPL7, RPL7A, RPL7L1, RPL8, RPL9, RPLP0, RPLP1, RPLP2, RPN1, RPN2, RPRD1B, RPRD2, RPS10, RPS11, RPS12, RPS13, RPS14, RPS15, RPS15A, RPS16, RPS17, RPS18, RPS19, RPS2, RPS20, RPS21, RPS23, RPS24, RPS25, RPS26, RPS27, RPS27A, RPS28, RPS3, RPS3A, RPS4X, RPS5, RPS6, RPS7, RPS8, RPS9, RPSA, RRBP1, RRP1, RRP12, RRP1B, RRP9, RRS1, RSL1D1, RSU1, RTCA, RTCB, RTN4, RTRAF, RUVBL1, RUVBL2, S100A11, S100A6, SAAL1, SAE1, SAFB, SAFB2, SAMHD1, SAR1A, SARM1, SARNP, SARS1, SARS2, SART3, SBDS, SBNO1, SCAF4, SCAF8, SCAMP3, SCARB2, SCCPDH, SCFD1, SCLY, SCO1, SCP2, SCRIB, SCYL1, SDAD1, SDHA, SDHB, SEC11A, SEC16A, SEC22B, SEC23A, SEC23B, SEC23IP, SEC24A, SEC24B, SEC24C, SEC31A, SEC61A1, SEC63, SEPTIN2, SEPTIN7, SERBP1, SERPINF1, SERPINH1, SET, SETD3, SF1, SF3A1, SF3A2, SF3A3, SF3B1, SF3B2, SF3B3, SFPQ, SFXN1, SGTA, SH3GL1, SHMT2, SKIC3, SKP1, SLC1A3, SLC1A5, SLC25A22, SLC25A3, SLC25A5, SLC25A6, SLC2A1, SLC3A2, SLC4A1AP, SLC4A7, SLC7A5, SLIRP, SLK, SMARCA4, SMC2, SMC4, SMCHD1, SMS, SNAP23, SND1, SNRNP200, SNRNP70, SNRPA, SNRPA1, SNRPB, SNRPB2, SNRPD1, SNRPD2, SNRPD3, SNRPE, SNRPF, SNRPG, SNTB2, SNU13, SNW1, SNX18, SNX2, SNX4, SNX6, SOD1, SOD2, SON, SPAG9, SPCS3, SPR, SPTAN1, SPTB, SPTBN1, SPTBN2, SQSTM1, SRI, SRM, SRP14, SRP54, SRP68, SRP72, SRP9, SRPK1, SRPRA, SRPRB, SRRM1, SRRM2, SRRT, SRSF1, SRSF10, SRSF11, SRSF2, SRSF3, SRSF5, SRSF6, SRSF7, SRSF9, SSB, SSBP1, SSR3, SSR4, SSRP1, ST13, STAT1, STAT3, STAU1, STIP1, STK26, STMN1, STOM, STOML2, STRAP, STT3A, STX6, SUB1, SUCLA2, SUCLG1, SUCLG2, SUGT1, SUMO1, SUMO2, SUPT16H, SUPT5H, SUPT6H, SURF4, SYNCRIP, SYNM, TAF15, TAGLN2, TALDO1, TANC1, TARDBP, TARS1, TAT, TBCA, TBCB, TBCD, TBCE, TBL3, TCEA1, TCERG1, TCOF1, TCP1, TECR, TELO2, TEX10, TFRC, TGM4, THADA, THOC1, THOC2, THRAP3, TIAL1, TIGAR, TIMCC, TIMM13, TIMM44, TIMM50, TIPRL, TJP1, TKT, TLN1, TLN2, TM9SF4, TMCO1, TMED10, TMED9, TMEM109, TMEM33, TMEM43, TMOD3, TMTC3, TMX1, TMX2, TMX3, TNPO1, TNPO2, TNPO3, TOMM34, TOMM70, TOP1, TOP2A, TOR1AIP1, TP53BP1, TP53RK, TPD52L2, TPI1, TPM1, TPM3, TPM4, TPR, TRA2B, TRAP1, TRAPPC3, TRIM25, TRIM28, TRIO, TRIP10, TRIP12, TRIP13, TRIP6, TRMT1, TRMT10C, TRMT6, TRMT61A, TRNT1, TSFM, TSKS, TSLIG3A, TSLIG3B, TSN, TSNAX, TSR1, TTC4, TTI1, TTLL12, TTN, TUBA1A, TUBA1B, TUBA1C, TUBA4A, TUBB, TUBB2A, TUBB3, TUBB4A, TUBB4B, TUBB6, TUFM, TXN, TXNDC12, TXNDC17, TXNDC5, TXNL1, TXNRD1, TYMP, U2AF2, U2SURP, UAP1, UAP1L1, UBA1, UBA2, UBA6, UBAP2L, UBE2L3, UBE2M, UBE2N, UBE2O, UBE2V1, UBE2V2, UBE4A, UBQLN1, UBR1, UBR4, UBR5, UBXN1, UCHL1, UGDH, UGGT1, UGP2, UMPS, UNC45A, UPF1, UPF2, UPF3B, UQCRC1, UQCRC2, URB1, UROD, USH2A, USO1, USP10, USP14, USP15, USP24, USP5, USP7, USP9X, UTP14A, UTP18, UTP20, UTP25, UTP4, VAPA, VAPB, VARS1, VASP, VAT1, VBP1, VCL, VCP, VDAC1, VDAC2, VIM, VIRMA, VPS13C, VPS13D, VPS29, VPS35, VPS4A, VPS51, VWA8, WARS1, WASHC5, WBP11, WDR1, WDR12, WDR18, WDR3, WDR36, WDR43, WDR75, WDR77, WNK1, XPO1, XPO5, XPO7, XPOT, XRCC5, XRCC6, XRN2, YARS1, YARS2, YBX1, YBX3, YLPM1, YTHDF2, YWHAB, YWHAE, YWHAG, YWHAH, YWHAQ, YWHAZ, ZC3H11A, ZC3H13, ZC3H14, ZC3H15, ZC3H4, ZC3HAV1, ZFYVE16, ZNF326, ZNF638, ZPR1, ZRANB2, ZYX
Column: 41598_2024_84493_MOESM22_ESM.xlsx-Molecules-Symbol

Paper: PMC11785952 (part 2 of 4)
